Paper: PMC11831447
Source: Rummagene, which extracts columns of genes from supplementary tables. Genes are given as human symbols even where the study used another organism, and not in the table's order.

Column: ADVS-12-2412740-s002.xlsx-Table_S2-Unnamed_1
Genes (5): CTLA4, HAVCR2, LAG3, PDCD1, TIGIT

Column: ADVS-12-2412740-s002.xlsx-Table_S2-Unnamed_2
Genes (6): GZMA, GZMB, GZMH, GZMK, NKG7, PRF1

Column: ADVS-12-2412740-s002.xlsx-Table_S2-Unnamed_3
Genes (185): ACE, ACTR10, ACTR1A, ACTR1B, AP1B1, AP1G1, AP1M1, AP1M2, AP1S1, AP1S2, AP1S3, AP2A1, AP2A2, AP2B1, AP2M1, AP2S1, ARF1, B2M, BCAP31, CALR, CANX, CAPZA1, CAPZA2, CAPZA3, CAPZB, CD207, CD209, CD36, CD74, CENPE, CHUK, CLEC4A, CLEC4M, CLTA, CLTC, CTSD, CTSE, CTSF, CTSL, CTSS, CTSV, CYBA, CYBB, DCTN1, DCTN2, DCTN3, DCTN4, DCTN5, DCTN6, DNM2, DYNC1H1, DYNC1I1, DYNC1I2, DYNC1LI1, DYNC1LI2, DYNLL1, DYNLL2, ERAP1, ERAP2, FCER1G, FCGR1A, FCGR2B, HFE, HLA-A, HLA-B, HLA-C, HLA-DMA, HLA-DMB, HLA-DOA, HLA-DOB, HLA-DPA1, HLA-DPB1, HLA-DQA1, HLA-DQA2, HLA-DQB1, HLA-DQB2, HLA-DRA, HLA-DRB1, HLA-DRB3, HLA-DRB4, HLA-DRB5, HLA-E, HLA-F, HLA-G, IFI30, IKBKB, IKBKG, ITGAV, ITGB5, KIF11, KIF15, KIF18A, KIF22, KIF26A, KIF2A, KIF2B, KIF2C, KIF3A, KIF3B, KIF3C, KIF4A, KIF4B, KIF5A, KIFAP3, KLC1, KLC2, LAG3, LGMN, LNPEP, MARCHF1, MR1, NCF1, NCF2, NCF4, OSBPL1A, PDIA3, PSMA1, PSMA2, PSMA3, PSMA4, PSMA5, PSMA6, PSMA7, PSMA8, PSMB1, PSMB10, PSMB11, PSMB2, PSMB3, PSMB4, PSMB5, PSMB6, PSMB7, PSMB8, PSMB9, PSMC1, PSMC2, PSMC3, PSMC4, PSMC5, PSMC6, PSMD1, PSMD10, PSMD11, PSMD12, PSMD13, PSMD14, PSMD2, PSMD3, PSMD4, PSMD5, PSMD6, PSMD7, PSMD8, PSMD9, PSME1, PSME2, PSME3, PSME4, PSMF1, PYCARD, RAB7A, RACGAP1, RILP, SAR1B, SEC13, SEC22B, SEC23A, SEC24A, SEC24B, SEC24C, SEC24D, SEC31A, SH3GL2, SLC11A1, SNAP23, SPTBN2, TAP1, TAP2, TAPBP, TAPBPL, TRAF6, TREM2, VAMP3, VAMP8

Column: ADVS-12-2412740-s002.xlsx-Table_S2-Unnamed_4
Genes (9): CD200, CD274, EBI3, IDO1, IL4I1, PDCD1LG2, SOCS1, SOCS2, SOCS3

Column: ADVS-12-2412740-s002.xlsx-Table_S2-Unnamed_5
Genes (40): AGER, AXL, AZI2, BATF, BATF2, BATF3, CAMK4, CCL19, CCR7, CEBPB, CSF2, DCSTAMP, DHRS2, F2RL1, FCGR2B, FLT3, GAS6, GATA1, HLA-G, HMGB1, IL4, IRF4, LGALS9, LILRB1, LILRB2, LYN, PRTN3, PSEN1, RBPJ, RELB, SPI1, TGFB1, TGFBR2, TMEM176A, TMEM176B, TRAF6, TREM2, TRPM2, UBD, ZBTB46

Column: ADVS-12-2412740-s002.xlsx-Table_S2-Unnamed_7
Genes (46): ARHGAP4, ARHGAP45, ARHGAP9, ARHGEF1, ATP2A3, BLK, CCL19, CCL21, CD19, CD22, CD37, CD52, CD53, CD79A, CD79B, CORO1A, CR2, CXCL13, CXCR4, DEF6, EVL, FCRL3, FDCSP, HLA-DQA1, HLA-DQB1, INPP5D, LIMD2, LTB, LTF, MS4A1, NCF1, OGA, POU2AF1, PTPN6, RAC2, RASAL3, RASGRP2, RNASET2, SPIB, TBC1D10C, TMC8, TMSB4X, TNFRSF13C, TRAF3IP3, TRAF5, TXNIP

Column: ADVS-12-2412740-s002.xlsx-Table_S2-Unnamed_8
Genes (37): AKT3, ANK3, ANTXR2, ARHGAP15, BACH2, BICDL1, CAMK4, CASK, CCR7, CD55, CDC14A, CMSS1, DOCK9, EPHA4, FOXP1, GPR183, IL7R, IMMP2L, INPP4B, LEF1, LMNA, MAML2, MCUB, MGAT5, NELL2, NIBAN1, NR3C2, P2RY8, PATJ, PDE3B, PGAP1, RASGRF2, RIPOR2, SERINC5, SLCO3A1, TAFA1, TCF7

Column: ADVS-12-2412740-s002.xlsx-Table_S2-Unnamed_9
Genes (14): C1orf21, C1orf54, CADM1, CLEC9A, CLNK, CPNE3, DNASE1L3, IDO1, RAB7B, RUBCNL, SDK1, THRB, WDFY4, XCR1

Column: ADVS-12-2412740-s002.xlsx-Table_S2-Unnamed_10
Genes (6): HMGA1, HMGA2, MKI67, TOP2A, TPX2, UBE2C

Column: ADVS-12-2412740-s002.xlsx-Table_S2-Unnamed_11
Genes (28): ABCB1, AUTS2, C1orf21, CCL3, CCL4, CD38, CEMIP2, FCGR3A, FGFBP2, GNLY, GZMB, HOPX, IFNG, IL12RB2, KCNQ5, KLRB1, KLRD1, KLRF1, LINGO2, NCAM1, PDGFD, SH2D1B, TXK, TYROBP, XCL1, XCL2, YES1, ZBTB16

Column: ADVS-12-2412740-s002.xlsx-Table_S2-Unnamed_12
Genes (31): BCL11B, BICDL1, CBLB, CCL5, CD2, CD3D, CD3E, CD3G, CD8A, CD8B, CD96, CLEC2D, CRTAM, DTHD1, FYN, GZMA, GZMH, GZMK, HNRNPLL, INPP4B, ITM2A, KLRK1, NCOR2, NELL2, NKG7, PPP1R16B, PTPN22, SKAP1, THEMIS, TNIP3, TOX

Column: ADVS-12-2412740-s002.xlsx-Table_S2-Unnamed_13
Genes (9): AFF3, CCL20, CEBPD, IL4I1, ME1, NFKBIA, PLCB1, SLC4A10, ZBTB16
